Paper: PMC11227277
Source: Rummagene, which extracts columns of genes from supplementary tables. Genes are given as human symbols even where the study used another organism, and not in the table's order.

Column: CJP2-10-e12389-s002.xlsx-Table_S4-Table_S4_Summary_of_changes_during_immunohistochemistry_integration_in_the_interobserver_reproducibility_assessment
Genes (5): SP3, SP5, SP2, SP1, SP4
